Paper: PMC6796347
Source: Rummagene, which extracts columns of genes from supplementary tables. Genes are given as human symbols even where the study used another organism, and not in the table's order.

Column: 12864_2019_6107_MOESM8_ESM.xlsx-Sheet1-Unnamed_11
Caption: Only 2.6% (**8**)  Additional file 8. Table showing the information of the precisely placed NRS
Genes (221): ENTHD1, ZNF529, MINK1, ANKRD36C, GINS3, GALNT9, BMP8B, SLC25A24, TMEM237, TMEM260, ADAMTS20, GSK3B, SHF, LY6K, TTC39B, DNAJC12, MAPK8IP1, INPP4A, UQCR10, SCUBE1, ZBTB7A, MTFR1, KARS1, CELSR3, CCDC183, TEX29, VCX, MUC3A, POM121C, AK8, GALNS, TARS2, SH2D3C, TNFRSF10B, B3GNT7, IGSF9B, DNAJC13, PRB3, OAF, CHCHD3, TBC1D9B, RAC2, ZNF865, PKP3, EFS, CRYBG3, LOXL2, PLXNA2, CHLSN, TRIM74, MYLK, CEACAM5, POLR1H, SNX31, FBRSL1, RAPGEFL1, FRS3, WDR88, MANSC1, SLC12A7, DCLK1, SDK2, COL1A1, EML1, ATL2, EIF3G, DBR1, GLMN, GOLGA6L2, ARHGEF19, MUC8, MED13, IQSEC3, PPARA, NOMO3, MDGA1, SIRAL2, EFTUD2, PCNT, SLC39A3, ATG13, TRPM4, RGPD2, BPTF, MZT2A, CARD10, SH2D1B, AVIL, ELMOD3, PPP1R16B, CT47A5, GPR180, GOLGA3, OR2G6, GOLGB1, CCDC138, SLC3A2, CKB, CALN1, POU2F2, FAM227A, SF3A3, CHMP7, ZFAND2A, TSPAN4, FLNC, ARPC3, ECPAS, HPN, ADCY9, AHSG, AKR1C1, ABCA7, FTCD, CTAGE9, HELB, FOXK2, SAGE1, NUMA1, PCCB, QSOX1, DAZ2, NTRK3, ERCC6L, PGA3, ABHD4, PLEKHH3, ATR, ZNF787, ZFP14, HYDIN, SCN9A, EHMT1, MKLN1, ADGRG2, TAF1L, AZU1, SAP130, TCF3, AGAP2, TAF1A, KALRN, MADCAM1, MCF2L2, HPSE, TBX19, NRG3, ALDH7A1, PI4KA, CXADR, ZDHHC11, ZNF707, GDAP1, HTR3A, GABBR1, FBP1, GOLGA6L10, RADIL, POMT2, CCDC8, PAQR3, TERF2, RTP5, AGBL3, SLITRK3, WDTC1, FCGBP, HRNR, SSX2, MUC19, VPS35L, MUC5B, SCAF8, RIPOR3, PLCB2, VCX3A, NTNG2, FGF22, PDLIM7, PLCG2, AHDC1, CLIP2, MYH11, PRSS57, CD101, DSC1, ENPP2, LIMK1, U2AF2, IL1B, IGFN1, BRCA2, LIN54, IQCE, ZNF880, SLC31A2, MYBPC1, KCNQ3, BTNL8, SBK1, TYW1B, NACA, ENTPD2, CENPO, ATP8B4, RPTOR, ATP11B, ANKRD30B, EHD4, MCC, C1orf159, ZNF236, ZNF33A, FBXW10, ECRG4, SMS, FSCB, PLIN4, SLC19A1, RAB11FIP1, CELA2B

Column: 12864_2019_6107_MOESM8_ESM.xlsx-Sheet1-Unnamed_12
Caption: Only 2.6% (**8**)  Additional file 8. Table showing the information of the precisely placed NRS
Genes (195): METTL21C, LIN54, GABBR1, TRIM56, DNMT3A, IGSF9B, SLC31A2, ABHD4, GOLGB1, POLR1H, POU2F2, HELB, CANT1, ZNF707, CRYBG3, ZNF33A, PI4KA, KALRN, CTAGE9, U2AF2, NME4, FOXK2, SLC25A24, ZNF529, TEX15, TAF1L, ZNF18, TCF3, AHDC1, TERF2, CHRNA4, GALNT14, ARPC3, SIRAL2, TAPBP, PGA3, AMOT, PLXNA2, ZNF875, RAB22A, PPARA, AK8, TRMT9B, VCX3A, IQCE, CAPZA2, API5, NUMA1, SH2D3C, SLC19A1, GLMN, VPS35L, KCNQ3, ECPAS, TAF1A, ZNF787, CAMK4, CD101, ADARB1, FBXW10, GPR180, ANKRD30B, MIMS1, SAGE1, UPF3A, SCRN1, SRCIN1, VSTM2A, SNX31, YBEY, FAM156B, KLHL38, FAM161A, TYW1B, CXADR, SLC12A7, VCX, ZFAND2A, DBR1, TMEM260, NCAPG2, AKR1C1, OAF, LOC105374355, DZIP1, ZNF213, CT45A1, RIPOR3, INPP4A, FTCD, YPEL5, PPP1R16B, TMEM255B, MDGA1, BPTF, MTSS2, HMGA1, PUM3, ZDHHC11, TTC39B, C1orf159, PDPK1, KLHDC4, ELMOD3, OR4F16, PPP2R2C, CCDC138, MYO7B, POM121C, PLCB2, WDR88, ZBTB7A, PAQR3, CLIP2, PDLIM7, AGBL3, SSX2, DEGS2, CLCN3, KARS1, HYAL1, NRG3, SBK1, ATP8B4, AGAP2, SPATC1L, BTNL8, SLC39A3, B3GNT7, SHF, EML1, RAB1B, ABCA7, MICAL3, CENPO, FSCB, EFTUD2, ZNF738, BMP8B, ARSB, MINK1, LAX1, RGPD2, PLEKHH3, VPS53, C13orf42, IGFN1, ST6GAL2, ZFP14, FAM227A, ATP11B, CKB, TCF7L1, SLC3A2, MKLN1, MTFR1, SH3KBP1, SSUH2, PSEN1, RBAK, RAB8A, NECTIN3, TRPM4, ALDH7A1, ZBTB45, SH2D1B, SLC35G2, TRAF3, RTP5, CHCHD3, ZNF880, POMT2, PRR19, UQCR10, SLITRK3, HTR3A, GDAP1, COL1A1, GARIN1A, CHLSN, EHMT1, IQSEC3, ATR, ATL2, TSPAN4, FBRSL1, ACP5, PDZD2, SAP130, DISP3, PYHIN1, ENTHD1, AZU1, MED13, FBP1

Column: 12864_2019_6107_MOESM8_ESM.xlsx-Sheet1-Unnamed_13
Caption: Only 2.6% (**8**)  Additional file 8. Table showing the information of the precisely placed NRS
Genes (1654): MAEA, KCTD20, PDGFD, KARS1, TRPM4, SLC39A11, SPIRE2, RBM19, JAG2, WDR7, ADAP1, LRP2, CELA2A, NTM, EPHX2, MAGT1, REDIC1, ARK2C, SH3BP4, FAM13A, FAM161A, POU2F2, SHC3, EFTUD2, AMOT, STAM, SLC35G2, ZBTB45, SLC25A24, NOTCH1, SUSD4, PJA2, ZFAND6, KRABD2, LCORL, FAM20C, GAS6, NECTIN3, RAB40C, LRRC27, SLC39A3, NTRK3, C2orf80, FNDC3B, ASH1L, PPM1D, ATR, LRCH1, AK7, ERI1, SLC5A4, SYNE3, PPA2, AMY1C, SLC12A8, KDM5A, ITPR2, CPNE4, MOCS1, ITGA8, ARID1B, UCN3, ATP10B, CEACAM5, CYB5R4, MACF1, IGSF9B, MROH5, SV2C, PRR19, AGBL4, ASTN2, UBTD1, FCGBP, EFS, WDR12, YTHDF3, LMNB1, GRAMD1C, STK11, VWC2L, GPR35, MIMS1, PDIA6, FAM199X, PCCB, CDKAL1, HYAL1, QTGAL, CCDC183, BLOC1S2, NAV1, MADCAM1, PLXNA4, PUM3, ZC3H12B, RABEP2, BPHL, RANGAP1, TCERG1L, RAB11FIP1, GRIN2D, PRKN, RIMBP2, CUL4A, NLRP3, CACNG3, BPTF, PCCA, WAPL, MGA, TRAF6, PRR5L, CFI, MSLN, CFDP1, ANKRD28, GMDS, PDZD9, GOLGA8A, CEP41, NUMA1, RYR1, BRD8, ADCY2, MAVS, DRC11, SCOC, GSK3B, UBE2W, DPYSL2, PRMT9, CCDC178, SPPL2B, ZNF592, ELMOD3, ABCC4, GOLM1, AHRR, PIK3R3, AREL1, SEMA5B, ARL6IP6, SERTAD3, DISP3, THSD7B, FAM153A, CHL1, TCF25, PRKCB, ASAP2, FER, HEPH, OSBPL9, MCC, ZNF503, SCNN1D, ZNF675, MIGA1, POU2F3, PHF21B, FXYD7, MUSK, SLC22A13, ROBO1, EFHC2, EIF3H, PROS1, MFSD8, ATP8A2, ASMT, SERPINE2, PTPRT, CHST9, DKK4, FSCB, TLK2, HTR3A, COMMD1, EFCAB5, LAMTOR4, PFKFB3, SMTNL2, TWSG1, MFNG, TMC1, REEP1, API5, TBL1XR1, SLC20A2, CREM, GPC5, DRC4, MAMDC2, ESPNL, CARMIL1, TAF4, LPAR3, MED13, DENND2B, STON2, FBRSL1, TOP1MT, SQOR, TRAF3, CHCHD3, TARS2, EIF4G3, PTK2B, FRK, GPLD1, PRKCZ, KIF26A, CDCP1, COL23A1, SYNPR, GRID1, F13A1, RNGTT, ITPRID1, MEGF6, MALRD1, MYO18B, KDM6A, VIPR2, AOPEP, KLKB1, RIC3, AGAP1, SRRM4, LRR1, CD2AP, CDHR3, PLCXD1, RABGEF1, BRF1, NCAPG2, CROCC2, UGT2B7, LRGUK, SPTAN1, SLC12A7, PHKG2, ADCY3, PODNL1, ELF1, TULP4, DGCR2, WWOX, YAF2, CALCOCO2, ZFPM1, FLT4, PLAAT2, NT5C2, ATP9A, DYNC2I1, RNF135, PDCD6, CAPZA2, ZNF875, PKHD1, MCF2L2, ADAM22, PLCH2, TMEM167A, SEC14L1, SRSF9, WDFY4, SBNO2, GPRASP3, CRLF2, PLEKHA1, IL2RB, PTPRF, DST, CXADR, PERM1, COQ2, DNTTIP2, SIRAL1, GRID2, COG3, TTC34, GAK, LINGO2, CACNA1C, DNAJC1, ITGA11, CLCN3, ADAMTS14, DAW1, RABGAP1, LRP1B, ECRG4, RPS10-NUDT3, SNX31, RBFOX3, MCF2L, TENM1, ANKRD62, NFATC1, ADGRF3, CELSR1, FAM135B, SLC22A2, PTPN6, PTCRA, SLC6A6, CEP112, SORCS1, PDPK1, TNK2, PFKP, FARP2, VPS54, AOC2, FBN3, RORA, CYP19A1, RPH3AL, ARL13B, TOX2, NUTM1, OPRM1, PLXNB2, LARS1, ARHGEF10, TMLHE, ATP6V0E1, AGBL3, BCKDHB, FARS2, SVOPL, CCN4, SLC16A10, ACAD10, PPP1R12B, SLC31A2, COQ7, APBB2, TMPRSS2, TSTD3P, GTF2F2, ABCC1, CAMKK1, PAIP1, FBXL5, GCN1, KCNQ3, C1orf159, DCDC2, DPP8, CAMKMT, LAMA5, SGIP1, RCVRN, ART1, NFIC, REST, CEP70, C2orf42, TCEAL6, SREBF1, BLTP3A, CCDC77, SLC45A4, GOLGB1, CFAP46, TMEM132D, BNIP1, KGD4, BTNL9, KIAA1217, HPN, NUP62CL, DMXL1, TAF1L, COMMD7, FAT3, TPK1, CAMK4, CUX2, DSCAML1, RGPD4, DSC1, IFT81, CKAP2, CD99, GABBR1, PDZK1IP1, TBC1D9B, PRDM16, SCUBE1, SLC9A3, WDR5, RHOT1, PYHIN1, CIITA, NME4, COL14A1, CANT1, SLC14A2, SIPA1L3, PCBP3, CCDC126, DEPTOR, CPSF2, CTU2, TPPP, LRP5, DZIP1, CDH4, TEX15, EML5, FAM227A, FAM178B, ANAPC7, ZNF865, MROH2B, SPICE1, RITA1, FAM184B, MROH8, MELK, NEK1, CACHD1, DLG2, FRS3, C8orf44-SGK3, CADM2, NTNG2, STK24, SAP130, PPFIA1, CTNND2, SIL1, ABCG2, HELB, SOD2, ITFG1, MYOF, METTL15, ADARB2, RWDD2B, IDE, ATP11B, SUGP1, ZNF707, SCAMP4, RIPOR3, SH3KBP1, LDLRAD3, ZFHX3, RPTOR, TRIM56, MINAR1, PDGFRL, PRKG1, ST6GALNAC3, PIGU, NEK7, CLNK, CAPZA1, INVS, TDRD5, ZDHHC11, VPS13B, MYO5B, DEFB124, TRIM37, BMPR1B, CHMP7, PDXDC1, MTA3, ZBTB7A, PLAUR, TBC1D14, TRIO, EXOC6, NCMAP, ACTR3, FAM193A, HRH1, GAP43, VPS16, SPI1, ZNF454, ARID2, SLC25A26, MANSC1, ST8SIA5, PRDM11, EPHA6, OTOGL, CDC42BPB, DAB1, DGKG, ADCY9, GALNT10, AFAP1, FBXO47, GINS3, PTPRN2, CRIP2, ULK4, FBXW10, STK32B, YBEY, ALDH1L1, AGXT, TANGO6, ZNF880, SENP7, CNTN5, MTX2, DACH1, ZNF480, RFX8, NRXN3, SH2D1B, WNT7A, RAC2, PLXNA2, KLHDC4, KIAA0040, RCC1L, SULF2, ZC3H11A, IFT43, NKAIN2, DPEP1, SYNDIG1L, FOXK2, SLC25A18, HS2ST1, LAPTM4B, KLF12, PCYT1A, GSE1, ZNF468, CPED1, EFR3A, DCBLD2, TMEM150B, GKAP1, IQCE, BAHCC1, G3BP2, ADGRD1, CPB1, SHC2, ETHE1, POM121C, KLHL12, HDHD5, COL4A3, AGAP2, NOTCH2, MAP9, WDFY3, CEP128, RTP5, WLS, SDK1, DAB2IP, PTK7, ARMC9, ADARB1, TERT, AHDC1, LOC107984449, TSHZ2, WDR88, CPQ, MAD1L1, ZMYM4, ZNF611, ADAMTS12, GFOD2, MKRN2, CCBE1, RAP1GAP2, EED, CPAMD8, CELSR3, INPP5A, WWTR1, ATG13, SBK1, KDM4B, GNL3L, TPCN2, CCDC171, PDE4D, PLCB1, GABRA2, TMCO4, EXOC6B, SPATC1, ZC3HC1, ADORA2B, MERTK, GLG1, MAFF, MPPED1, GPR158, LAX1, SLC24A3, OR4F16, UPF3A, ANKRD36C, EYS, GALM, GAN, NAALADL2, CLEC12A, CALN1, KCNQ1, ZNF529, ST3GAL5, HUWE1, VSTM2A, PTPRK, LRRC7, ENTREP2, DNAH14, ARPC2, ATP9B, ALDH7A1, ECT2L, NDE1, MDGA1, STRIP2, KCNH7, VIRMA, STAC, TEX29, CHRNA4, CLSTN2, ZNF605, ABHD6, SART1, KIF26B, ESRRB, CNNM4, CRYBG3, CCDC6, SLAIN1, CAP2, SAGE1, GPC6, GPATCH2, MED1, SP140L, PDE11A, CDC34, BCAS3, NTNG1, HLCS, ZNF717, NIPBL, METTL21C, ACTN2, DCLK2, PDS5B, PRKAR1B, SCYL2, GLDC, CT45A1, PPL, LIN54, TENM2, TATDN1, IL1RAPL1, BLOC1S3, TRIM54, TAPBP, TTC29, GARIN1A, FBP1, VPS13D, SLC9A1, SCML4, SLA2, RNF213, ARMC6, GSG1L, MKLN1, SDK2, NCOR2, VPS33B, FAM163B, DOCK3, LINGO1, CSGALNACT1, SHANK1, RAB10, PPP2R5A, UBE2L3, HSD17B14, GYPE, BTNL8, HSPBAP1, PLIN4, MAPK8IP3, SRCIN1, DCDC2C, ATP11A, SCNN1A, MB21D2, ELOVL6, RAB12, ADCK1, MYO7B, TMEM178B, VPS35L, TSNARE1, KLHL38, CDH10, PLD4, CNST, CDK5RAP1, SKI, IMMP2L, CTDP1, ANO9, SLC3A2, ITGB3BP, AHCYL2, GCKR, MAN1A2, ZNF385D, NEURL1, TCF3, SLCO1A2, COL4A2, DDX50, ARHGAP21, PPP1R14C, ACSF2, SESN1, CCS, GPI, CELA2B, CA13, MPV17L, BAGE5, STPG2, CT47A5, TNRC6B, TENT5D, COL8A1, CAMK1D, PNO1, MUC8, FGD4, TJP1, CHLSN, SPMIP4, ZBED8L, ADGRG2, ZHX2, P4HA1, HAT1, MDGA2, TRAPPC9, PCGF3, EPS15, ZNF33A, LARP1B, CEP72, CD101, TRMT9B, GAPVD1, CHPT1, XKR9, ADAMTS6, NHSL1, UBE2Z, RAB8A, ING5, ANTXR2, PLEKHH3, CLEC17A, C1R, BAZ2A, FAF1, TDRD3, PCID2, CCDC88C, NINL, SGCD, NSRP1, FAM13B, CLASP2, DNAJC12, PXDNL, NOD1, CASR, SCARA5, IREB2, GALNS, PPP2R2D, ABTB2, CENPI, IKBKG, TG, DLGAP1, KLHL27, PACS1, STK38, ALG9, RYR3, SAMHD1, VCX3A, GRAMD4, TIAM1, SH2D3C, LMF1, CFAP92, EFCAB6, VCX, TM9SF4, COL6A6, MRTFA, MAP4, MYOM1, PGCKA1, RILPL1, ZNF704, FHIT, ATXN10, RNF214, IGFN1, FBXL14, LAMA2, MAML2, NOS3, GPHN, GPR139, RAB2A, CDHR2, GPALPP1, HCN2, PRPF39, GRM7, MYLK, EXD3, LTV1, TBCK, ZNF516, OAF, TLL2, GPR161, DNM3, AZU1, ENPP2, CCDC3, B3GALT1, HTT, CHTF18, GABRB1, SERINC5, WDTC1, TIGAR, KDM4C, ATP8B4, PARD3B, RGN, BIRC6, ARL17A, RGL1, EPHA5, GALNT13, KCNJ5, SLC1A2, UNC5C, REPS2, CD38, WDR86, RC3H2, PRSS38, TTLL5, AHCY, DGKZ, CHST8, AP3B1, NME7, TMEM255B, SOX5, RIN3, UQCR10, EHMT1, RBMS3, PDE1C, GLIS1, STRA8, ADGRE3, COL1A1, NCAM2, TPO, AK8, MIPOL1, HGSNAT, RERE, PSMB3, ARHGAP6, ARSF, LRMDA, COG6, RAB3C, SCARB1, AMFR, IL16, SF3A3, ACOT7, LYLDT1, ANKRD55, CALCRL, SUCO, C5orf46, TRUB2, SKOR1, RAD51B, FNIP2, ELMO1, PI4KA, ABR, NFU1, OSBPL1A, KCND3, CECR2, SCUBE2, MACROD2, ANKRD11, ZYG11A, UROC1, EDN1, TERF2, GABRB2, ANKS1B, DBR1, STEAP2, EDNRB, SESN2, RAB8B, PAX8, DTWD2, RGS12, GALP, INPP4B, PPP3CA, GBE1, ABCG8, DPYSL3, TJP3, DCDC1, PDE3B, CCT6B, OPCML, SPECC1, SLC4A8, SFI1, IFT122, GPR180, CMIP, PCGF6, ULK1, B3GNT7, SLCO6A1, RNF13, MYO1B, NCOA3, TNS1, NUMB, COPG2, OSBPL5, ANKFN1, RBPJ, CRYL1, NSL1, AKAP13, BTC, GLMN, HRNR, POTEI, PLCG2, ADD2, CFAP20DC, AK1, AHI1, HHAT, RRM1, ZFP14, FBN2, PAH, IL12RB2, CRIM1, FTCD, ADGRV1, KDM2A, NUP93, SLC24A2, TFDP2, MTSS2, MGAT5, CFAP299, ATE1, KCNK5, PSEN1, DIP2C, APOOL, GALNTL5, JAKMIP3, KCTD8, MYH11, NGEF, CLTCL1, KALRN, RAB31, PIAS4, DNAH7, TWF2, SCAMP2, KIF1A, ABCA13, MICAL3, PPP1R16B, SLC25A12, INSL6, AGBL1, MUC19, LAMA1, ZFAND2A, TGFBR3, XIRP2, CFAP47, RNF121, QSOX1, THEMIS2, MUC5B, CNTN1, CCDC60, DNMT3A, GDAP1, PDE2A, CDC27, TMEM237, TASP1, MAP2K2, BCAT1, ZNF138, ARPC3, PHRF1, CUX1, ADAMTS20, ZNF787, PARVB, C6, CRELD2, U2AF2, DSCAM, PPP2R5E, PDZRN4, NTS, ANXA2, ARHGEF18, GABPB2, CNTN6, PIGL, FUT8, NOMO3, SPEF2, TBX19, CNBD2, SLC34A1, CTNNA3, TBC1D4, DDX46, CNNM2, ST3GAL2, MECP2, RASA3, PLA2G6, LETM1, KHDRBS3, SLC25A25, SORT1, CCDC18, MLPH, MOB1A, TTLL11, POLR1H, COL4A1, SLIT3, SCAF4, MAGI2, FBLN7, GRIP1, CYP7B1, CLIP2, ST3GAL6, PREP, KCNMA1, GALNT2, EHD4, RADIL, TXNRD2, AGMO, OCM, POLA1, ROBO2, MICALL2, HPCAL1, POMT2, TBCD, GRIN3A, SLC19A1, RAPGEFL1, KYNU, RTN4IP1, ECPAS, VPS53, SLC41A3, MX2, CSMD3, CYP4F11, ICA1, PLXNC1, INPP4A, CATSPERB, VGLL4, RBPMS, VAPB, GOLGA6L10, ABCA9, PKP3, COL6A1, ZNF254, ZNF512, ENTHD1, CDH13, RASGEF1C, PLCB2, PODXL, GPD1L, FKBP5, GTPBP6, PTPN4, CNBD1, ADCY1, LANCL2, YPEL5, CLASP1, PKNOX1, RNF24, KCNG2, PANX1, PDLIM7, JAKMIP1, CNTNAP2, BMP8B, OPHN1, GALNT14, AVIL, PCDH11X, KCP, CYP2C19, TAF1A, MYO9A, TCF7L1, CSMD1, KCNIP4, SPTLC3, RXRA, RNF150, EML6, NRDC, TAFA5, MCMBP, DUS3L, ZNF124, PDSS2, DNAJC13, RASA4, MED13L, ARSB, ABHD12B, GALNT9, CKB, FAM81A, IL17REL, NRG3, CDH26, C6orf89, PKD1L3, TANC2, ZAN, ATL2, MYBPC1, AHSG, SIAH3, TBC1D5, ALMS1, GABRG3, HMX1, ANXA8, TNR, ACSL4, WNT5B, ME3, AK3, SLC25A44, IFT140, ACTR3C, ZSCAN1, SEL1L2, GRIK1, CDKL1, RGS8, TTYH2, BRI3BP, OTOG, ARID3B, RIPK1, UCKL1, KATNAL1, SHISA5, PDGFC, KCNQ5, SNX8, MYO16, MAST3, TACC2, ABCC2, HPSE, RNF125, GABRR1, ZNF560, AK5, RAB11FIP3, CPLX1, LTBP1, BRCA2, PIWIL1, KDM2B, IQSEC3, CABP5, PRRX2, SP1, DGKI, FGF22, CHD5, AVEN, NPHP4, SMS, CFAP74, LMO2, RAP1A, CENPO, SULT2A1, IL1RAPL2, PCNT, RSU1, ITPK1, CSRNP3, MINK1, CLEC1A, ATXN1, FAM120B, PHF3, NACA, UMODL1, THADA, STAT3, FAM53A, BCL2L14, DKK2, PEPD, SPAG16, SCRN1, ZNF888, SLITRK3, ZDHHC20, C15orf40, HERC3, HEATR4, SPATC1L, MUC1, TMEM91, ARL13A, CAMKK2, ACTR3B, FMN2, SNTG2, OR4K1, BCO1, NRXN1, AFF3, SHANK3, UGGT1, CCSER1, CAPN11, SCAF8, WDR70, RAD54L2, ASGR1, UBIAD1, DYM, GALNTL6, HCN1, PASK, CHKA, ASB5, EEA1, CLYBL, PGBD2, TTC39B, SPATA3, ABCA1, PACSIN2, DCC, ICMT, FGF12, C10orf67, PAQR3, LRBA, EML1, AGGF1, FLNC, DIAPH3, PPARD, PSG2, MMS22L, PPP2R3B, RABGAP1L, HS3ST4, QSOX2, LY6K, CLVS1, DHX9, SPATS2, SPATA17, TSPAN4, ZNF407, RIMKLB, QNG1, LIMA1, METTL27, A4GNT, BANK1, STAG1, KCNK3, MYT1L, DIXDC1, SLC35F3, ATP2B4, TTI2, CAPN5, MRPL28, CYSLTR2, PLEKHG4B, CARD10, MAPK8IP1, CARD11, FREM1, RPS6KA6, EXOC2, TRIM74, KLHL3, PDZD2, PNKD, TRIM33, SNRPD3, SAMD12, PIK3CB, ZFAND3, TBC1D1, DGKB, ST6GALNAC5, DYSF, ZNF213, TMEM242, PTPRC, RAB1B, TMEM116, SDHAF2, POLR1A, PPM1E, DOK7, AFAP1L2, IL1B, ENTPD2, OPRL1, GREB1L, F7, LRRC2, SLC38A10, SLC22A23, PPP2R2C, GNG4, PHKA1, PRPH2, HYDIN, C12orf60, GRAMD1B, SLC26A8, SCFD2, CCDC40, CSRP1, PBX3, PPP1R7, ZWILCH, WDPCP, PACS2, TMEM260, AKR1C1, NLGN4X, AOAH, ZNF236, ANKS3, LIMK1, MIER2, SLC35F1, RPS6KB1, PIEZO1, ATG10, DLGAP2, PEAK1, COBL, BOC, EPHX1, TNRC6A, SCAP, SLC6A12, UST, CCDC148, ZNF28, COMMD9, KCNJ15, PIP5K1C, BCL2, JARID2, CLDN14, SSX2, GDPD1, CSF2RA, DACH2, TMEM120B, PLCL2, TYW1B, BRSK2, RGPD2, MTRF1, EIPR1, RAB22A, TRAPPC12, ANKRD30B, PRUNE2, NPIPB15, IPO5, LUZP2, SLC9A7, NRK, LOXL2, TAX1BP1, MEI1, CACNA2D3, VAT1, SGPP2, ARHGAP15, CHAT, KNDC1, ATP10A, ARHGEF16, MLF1, ABLIM2, LHPP, HCRTR2, DCLK1, PPP6R2, NPNT, PAN3, CRLF3, RTN3, ARHGEF19, CALY, RNF170, ITGA9, ADPRHL1, ADAMTS17, HCN3, KCNJ6, COL22A1, NCKAP5, ZDHHC21, PRB3, ABCB11, CPNE7, C20orf96, DCAKD, TBC1D22A, WDFY2, ABHD4, RNF38, UNC13C, AFF2, GOLGA6L2, RCOR1, CBX1, SETBP1, NFAM1, MCTP2, ZFPM2, CACNA1H, MEI4, GNG7, ITGA3, MAP2, USP4, CCDC33, ZNF648, TGFA, GALR2, TOLLIP, ST6GAL2, FOXN3, ADGRA2, ABCA7, DNAJC3, HCN4, CHRNA3, NUBPL, TNKS, CFAP61, ZP3, SLC38A9, TMEM232, MBP, DTNB, AMDHD1, PGA3, RPS6KA2, ZDHHC11B, BORCS5, LRRC4C, SIRAL2, FRAS1, MUC3A, E2F3, ZNF148, SYNE2, MSN, MSH2, RANBP2, CLCN5, SMAD6, DOCK8, RAB40B, SEMA4D, PDE9A, P2RX1, DNMBP, RHOA, ANO1, RALGAPA1, LMO7, CCDC154, DAB2, MAPKAP1, ARHGAP10, MGAT4C, HDAC9, GAS2, SIPA1L2, SMYD3, CCDC8, HMGA1, GOLGA3, ELN, SMOC2, CAMTA1, PCMT1, GABBR2, C1orf167, PRAM1, SHF, CFAP52, PPARA, GFRA1, ARPC1B, ERC1, DEGS2, SCN9A, OPTN, C4orf51, PKP4, FRRS1, PSMF1, HS3ST3B1, VWF, PDE7B, FAM156B, GRK5, STXBP5L, HAVCR1, ARMH3, LYPD8, LHFPL3, ACOT11, NXN, TYW1, CNTN4, DHRSX, DRC8, CLPTM1L, CYP4F12, ELAPOR1, ARHGAP44, SHROOM3, SRGAP3, SRPRB, TSNAXIP1, KREMEN1, MAP3K19, SNAPC3, ZNF680, PTPN9, IQCB1, TMEM68, PTBP2, CCDC63, CREB5, HIVEP3, AGAP5, PIK3C2G, PLEKHA7, SORCS2, MROH1, NSD1, ANKRD31, HECW2, MAP3K7CL, GLUD1, RIN2, SSUH2, VPS26A, ACSM2B, DNAH5, HIRA, PROZ, FHOD3, EPHB2
